Paper: PMC11431063
Gene lists read by software from the paper's tables and supplementary files (Rummagene). Names were converted to human gene symbols, whatever the organism studied; row order is not kept.

Column: genes-15-01118.nxml-Table_2-Gene
Genes (23): UBE3A, CACNA1A, ZDHHC9, EHMT1, DYRK1A, PTEN, STXBP1, SYNGAP1, SHANK3, SCN2A, CDKL5, ATRX, GRIN2B, MECP2, TRAPPC9, FOXP1, GNAS, NRXN1, CHD8, FMR1, CRAMP1, KDM5C, NF1
